Gene lists read by software from the paper's tables and supplementary files (Rummagene). Names were converted to human gene symbols, whatever the organism studied; row order is not kept.

Genes (6): MAP2K7 PTPN11 EGFR BRAF GRB2 KRAS
Column: jcav13p3209.nxml--Target
Caption: Single-target clinical trialsEGFRGRB2SHP2KRAS-G12CKRASKRAS-G12DBRAFMEKERKmTOR

Paper: PMC9475360
